Paper: PMC10542516 (part 1 of 3)
Source: Rummagene, which extracts columns of genes from supplementary tables. Genes are given as human symbols even where the study used another organism, and not in the table's order.

Column: media-7.xlsx-EPC_siCTL_vs_EPC_SMAD1-5_Sample-gene_id; media-7.xlsx-EPC_siCTL_vs_EPC_SMAD1-5_Sample-symbol
Caption: effect was validated at the transcript and protein level (Figure 5A, Supplementary Figure 5B, **Supplementary Table 7**)
Genes (238): ABAT, ABI2, ABI3BP, AFAP1L2, AFF1, AGO2, AK5, AKAP13, ALDH2, AMZ1, ANAPC16, ANKRD50, ANTXR1, APLP2, APOE, APPBP2, ATOH8, ATP2B1, ATP8B1, ATP8B2, ATP8B4, ATXN1, BAMBI, BCL2L11, BFSP1, BNC2, BPGM, CAMK1D, CASP1, CBFB, CCDC170, CCL2, CCL7, CCNG2, CD24, CDC20, CDCA5, CDCA7, CDCP1, CDH11, CDKN1C, CHST3, CNKSR3, COL28A1, COL5A3, COMP, COX7A2L, CPA4, CRACD, CUL4B, CUX1, DAZAP2, DCDC2, DCPH1, DEPDC1B, DEPP1, DLGAP5, DPY19L1, DUSP6, ECE1, EEA1, EFHD1, EIF5A, ERAP1, ERBIN, ERN1, EVA1C, FBLN2, FBLN5, FGD6, FGF5, FGF7, FGFRL1, FHOD3, FKBP5, FZD4, FZD6, GABARAPL1, GDF5, GLO1, GLUL, GOLGA4, GPR137B, GPR153, GPR161, GPR180, GPX3, H3-3B, HDAC4, HMGA2, HSPD1, HTRA1, ID1, ID3, IGF2, IL32, IL6R, INHBA, INSR, IQGAP3, IRS1, ITGA2, ITPRIPL2, JAG1, KALRN, KANK1, KATNAL1, KDM6B, KLF9, KPNA2, KRTAP1-5, LDOC1, LEPROT, LIMCH1, LMOD1, LRRC17, LRRC32, LSAMP, MAFB, MAMLD1, MAP3K5, MAPKAPK2, MASP1, MBNL1, MED13, MED8, MEST, MEX3B, MFAP3, MITF, MKRN1, MLPH, MOB3B, MRAS, MTR, MYBL2, MYO10, MYO1E, NCR3LG1, NCS1, NEK2, NFASC, NPTN, NRAS, NREP, NRP2, NSD2, OSBPL5, OSGIN2, OSMR, OXTR, PABPC1L, PALM, PCBP3, PELI2, PISD, PLA2R1, PLEKHA8, PLIN2, PNRC1, PPP1R3B, PTPRN, PTX3, RAI14, RASL11A, RASL11B, RASL12, RASSF4, RCAN1, RHOU, RIOK3, RIPOR2, RNF152, RNF38, RPL7L1, SAMD11, SAMD12, SAMD8, SBSN, SDC1, SERPING1, SGK1, SH3KBP1, SHC3, SIK2, SIKE1, SLC2A10, SLC2A12, SLC35B2, SLC38A5, SLC39A11, SLC66A3, SLC6A6, SLC9A7, SLCO2A1, SLIT2, SMAD1, SMAD5, SMAD9, SMIM13, SNED1, SNX29, SOX4, SPC25, SPCS1, SPSB1, ST3GAL5, ST6GALNAC2, STAT5B, STON1, STRADB, SUSD3, TAFA5, TBC1D2B, TFPI2, TGFBR1, THBS2, TMED10, TMEM37, TMTC3, TNFRSF21, TRHDE, TSC22D1, TWIST2, TXNRD1, UBASH3B, UGCG, UHRF1, USP46, VASH2, VAT1L, VEPH1, VGLL4, VPS13D, VTA1, WBP1L, WIPF1, ZER1

Column: media-5.xlsx-fullAnnoDEpeaks-SYMBOL
Caption: these peaks were located within the ± 3 kb promoter region (72.29%) (Figure 4B, **Supplementary Table 5**)
Genes (1613): ABCA1, ABCA4, ABCB6, ABHD12, ABL2, ABR, ACAA1, ACACA, ACLY, ACOT11, ACOT2, ACOT7, ACOX1, ACOX3, ACSL1, ACTB, ACTL10, ACTL6A, ACTN1, ACTN4, ACTR1A, ACTR1B, ACTR5, ACVR1, ACVR2A, ADAM17, ADAMTSL4, ADARB1, ADGRA2, ADK, ADSS2, AFF2, AFG3L2, AGFG2, AGPS, AGRN, AHCY, AHDC1, AHNAK2, AIMP2, AIRIM, AKT3, ALDH1L2, ALDOA, ALG10, ALG12, ALKBH5, ALKBH6, ALKBH7, AMFR, AMN1, ANGPTL2, ANGPTL4, ANKLE2, ANKMY1, ANKRD10, ANKRD12, ANKRD50, ANKRD52, ANKRD54, ANKZF1, ANO9, AP2A1, AP2M1, AP4B1, AP4S1, AP5B1, APBB2, APLP1, APLP2, ARFGAP2, ARHGAP12, ARHGAP4, ARHGEF17, ARHGEF19, ARID1A, ARID2, ARID3A, ARIH2, ARL4A, ARL6IP1, ARL6IP4, ARMC5, ARMH1, ARMH4, ARVCF, ASCC2, ASF1B, ASIC3, ATAD3A, ATF1, ATF7, ATG16L2, ATOSB, ATP23, ATXN10, ATXN7L2, ATXN7L3, AUP1, AURKAIP1, AVEN, AXL, AZIN1, B3GALT5, B3GALT6, B3GLCT, B3GNT9, B4GALNT4, B4GALT1, B4GALT7, BABAM1, BAIAP2, BAMBI, BAZ1B, BBC3, BCAR1, BCL9, BCL9L, BHLHE40, BHLHE41, BICD1, BICD2, BICDL1, BICRA, BLCAP, BMAL1, BMF, BMPR1B, BMPR2, BNIP3L, BPNT2, BRAT1, BRD2, BRD3OS, BRF1, BRI3, BRIX1, BRMS1L, BRPF1, BSG, BTBD19, BTBD6, BTBD7, BUD13, BZW2, C10orf143, C11orf68, C11orf91, C17orf67, C18orf21, C19orf25, C19orf47, C19orf67, C19orf73, C1QL1, C1orf159, C1orf216, C22orf39, CABIN1, CACFD1, CACNA1H, CACNA2D1, CACTIN, CALML6, CAMKK1, CAMSAP2, CAMTA1, CAND1, CAPN10, CAPRIN1, CAPRIN2, CAPS2, CAPZB, CARD19, CARHSP1, CARM1, CARNMT1, CASK, CASTOR1, CBFA2T2, CBFB, CBL, CBX3, CBX4, CCDC200, CCDC34, CCDC6, CCDC9, CCDC92, CCDC97, CCDC9B, CCM2, CCNE1, CCNF, CCNYL1, CCSAP, CD248, CD320, CD82, CDAN1, CDC42BPA, CDC42BPB, CDC42EP1, CDC42EP5, CDCA4, CDCA7, CDK11A, CDK17, CDK19, CDK5, CDK5R1, CDK5RAP3, CDKAL1, CDKL1, CDKN2AIP, CDKN2C, CDKN2D, CEBPG, CELSR3, CEMIP2, CENPC, CENPM, CENPU, CENPX, CEP131, CEP41, CEP57L1, CERCAM, CERS2, CES4A, CFAP119, CFAP126, CFAP161, CFAP184, CFAP68, CFL1, CGB7, CGGBP1, CHD3, CHD7, CHD9, CHEK2, CHFR, CHIC2, CHKA, CHLSN, CHRAC1, CHRNB3, CHST2, CHTF8, CIC, CIPC, CIRBP, CISD2, CKAP2, CLDN14, CLEC11A, CLEC16A, CLIC4, CLK2, CLK3, CLPTM1L, CLXN, CMC2, CMPK1, CMTM4, CNNM2, CNNM3, CNNM4, CNOT3, CNOT6, CNOT8, CNTRL, COL16A1, COL1A1, COL4A1, COL4A2, COL6A1, COL7A1, COPG2, COPS8, COPS9, COQ10B, CORO1C, COX14, COX20, COX7A2L, CPEB3, CPSF4, CPSF6, CPXCR1, CREB1, CREB3L2, CREM, CRIP2, CRK, CRKL, CROCC, CS, CSK, CSNK1E, CSRNP1, CSRNP2, CSRP2, CTBP1, CTCF, CTDSP1, CTF1, CTNNA2, CTNNBIP1, CTNS, CTPS1, CTSL, CWC27, CWH43, CXXC5, CYTH2, DAB2IP, DAD1, DAG1, DAPK3, DAZAP1, DBP, DCAF15, DCAKD, DCBLD2, DCXR, DDA1, DDHD1, DDX21, DECR2, DEDD, DEGS1, DENND2B, DENND4B, DESI2, DGAT1, DGCR8, DGKH, DHCR7, DHFR, DHRS3, DHTKD1, DIABLO, DIP2A, DIP2C, DIPK1A, DISP2, DIXDC1, DLC1, DLG1, DLG4, DMAC1, DMAC2L, DMPK, DMTF1, DNAAF3, DNAJA3, DNAJB1, DNAJB2, DNAJB5, DNAJC21, DNAJC3, DNAL4, DNM2, DOCK6, DOK4, DOT1L, DPP3, DPP8, DPT, DPY19L1, DPYSL5, DRAP1, DROSHA, DSE, DSEL, DUSP12, DUSP3, DUX4, DVL3, DYNLT4, DYRK1A, DYRK3, DZIP1, DZIP1L, E2F1, E2F2, E2F3, E2F4, ECHS1, ECSIT, EDEM1, EDN2, EDNRB, EEA1, EEF2KMT, EEIG1, EEIG2, EFHB, EFHD1, EFNA3, EFR3B, EGLN2, EHBP1L1, EHD1, EHD2, EIF1, EIF1AD, EIF2AK1, EIF3H, EIF5A, EIF5A2, ELF2, ELK4, ELL, ELL2, ELMO2, ELN, ELP2, EMD, EMILIN1, EMP1, ENSA, ENTREP3, EP400, EPHB3, EPOR, ERC1, ERCC1, ERF, ERG, ERMAP, ESRRA, ETS1, ETV3L, EVI5L, EVL, EXOC1L, EXOC5, EXOC8, EZH2, F2, F2RL1, FAAP20, FADS2, FAM117B, FAM120AOS, FAM161B, FAM168A, FAM168B, FAM174C, FAM177A1, FAM193A, FAM20C, FAM220A, FAM222A, FAM3A, FAM53A, FAM76A, FAM86B1, FANK1, FAR1, FARP2, FARS2, FARSB, FASN, FBF1, FBLN2, FBLN5, FBRS, FBXL12, FBXL19, FBXL20, FBXO11, FBXO24, FBXO6, FDPS, FER, FGFRL1, FIZ1, FKBP2, FKBP5, FLNA, FLYWCH1, FLYWCH2, FMN2, FMNL3, FMR1, FNDC9, FNTA, FOS, FOSB, FOXJ2, FOXK1, FOXM1, FOXN3, FOXO3, FOXP4, FPGS, FSTL1, FSTL3, FTL, FXR2, FZD7, FZD8, G6PC3, GAB1, GABPA, GADD45B, GALR3, GANC, GATAD1, GATAD2A, GATAD2B, GCDH, GCLM, GCSH, GET4, GGA3, GGNBP2, GID4, GIPC1, GLI2, GLIS1, GLIS2, GLIS3, GLYR1, GMEB2, GMPPB, GMPR, GNA13, GNAI2, GNB2, GNG4, GNG5, GNG7, GNGT2, GNPTAB, GOLGA1, GOLM2, GPC1, GPN2, GPR107, GPR108, GPR132, GPR137B, GPR146, GPR84, GPRC5A, GPX4, GRAP, GRAPL, GRM2, GRN, GRSF1, GSPT1, GSTZ1, GTF2A1, GTF2E2, GTF2I, GTF2IRD1, GTPBP1, GUCD1, GZF1, H1-0, H2AZ2, H3-3A, H3C11, HAAO, HABP4, HAPSTR1, HCN3, HDAC4, HDAC6, HDGFL2, HDIP1, HDLBP, HEATR1, HECTD4, HERC2, HERC3, HEY1, HEYL, HINFP, HIP1, HIVEP2, HMBS, HMG20B, HMGA2, HMGN1, HNRNPAB, HNRNPC, HNRNPD, HNRNPF, HNRNPH1, HNRNPK, HNRNPL, HNRNPR, HNRNPUL1, HOOK2, HOPX, HOXA9, HP1BP3, HS3ST3A1, HS6ST1, HSD11B1L, HSD11B2, HSPA13, HSPA8, HSPB1, HYLS1, ICE1, ICMT, ICOSLG, ID1, ID2, ID3, ID4, IDH2, IDI1, IFI35, IFITM2, IFT122, IFT140, IGF1R, IGFBP7, IKZF2, IL11, IL12RB1, IL1RAP, ILKAP, INAFM1, INCA1, ING5, INKA1, INO80, INPP5A, INPPL1, INSIG1, INSR, INTS10, INTS3, INTS9, IPO13, IPPK, IQSEC1, IRAK1BP1, IRF2BP1, IRF2BP2, IRF2BPL, IRS1, ISCA2, ISOC2, ITCH, ITGAV, ITGB1, ITGB1BP1, ITGB3, ITPK1, ITPR1, ITSN1, IZUMO4, JAK2, JMJD8, JPH3, JPT1, JPT2, JRK, JUNB, KANK2, KANSL1L, KANSL2, KAT6B, KAT7, KAT8, KBTBD2, KCTD11, KCTD7, KCTD9, KDM1A, KDM1B, KDM2A, KDM2B, KDM3A, KDM4B, KDM4C, KDM6B, KDM7A, KHDRBS1, KHK, KHSRP, KIAA0232, KIAA0930, KIAA2013, KIF13A, KIF22, KIF5A, KLF10, KLF11, KLF13, KLF16, KLF2, KLF3, KLF4, KLF6, KLHDC2, KLHDC3, KLHL18, KLHL21, KLHL22, KLHL24, KMT2B, KMT5A, KMT5C, KPNA1, KPNB1, KRAS, KRCC1, L3MBTL3, LAP3, LARGE1, LARP1, LARP4B, LARS1, LARS2, LCA5, LCOR, LCORL, LDHA, LDLRAD4, LEMD2, LEMD3, LENG8, LEPR, LETMD1, LGALS1, LIG1, LIMK1, LIMS1, LIN7B, LIX1L, LLGL1, LMBR1L, LMNB1, LMNB2, LMTK3, LPCAT1, LPCAT3, LPIN2, LPXN, LRCH1, LRCOL1, LRIG1, LRP1, LRP12, LRP6, LRP8, LRRC37A, LSM14A, LSM14B, LTBP2, LTBP4, LTO1, LUC7L2, LYSMD1, MACIR, MACO1, MAD1L1, MADD, MAFG, MAFK, MAN1C1, MAN2A1, MANF, MAP2K1, MAP2K3, MAP2K7, MAP3K20, MAP3K4, MAP4, MAPK1, MAPKAPK2, MARCHF2, MARCHF3, MARK4, MAZ, MBD3, MBD6, MBOAT1, MBOAT2, MCMBP, MED13L, MED26, MEF2D, MEGF9, MELK, MEMO1, MEOX1, MESP1, MET, METTL26, MEX3B, MEX3D, MFAP4, MFN2, MICAL3, MICALL1, MICALL2, MICU2, MIDN, MIER1, MIER3, MIGA2, MIIP, MIPOL1, MLEC, MLF2, MLLT1, MMP17, MMP20, MMS19, MNT, MOB3A, MOB4, MOSPD2, MOSPD3, MPV17L2, MRAS, MRC2, MROH6, MRPL2, MRPL38, MRPS6, MRTFA, MSL2, MTCH1, MTCL1, MTHFD2, MTMR12, MTSS2, MTX2, MUS81, MXD4, MYADM, MYH9, MYO1D, MYORG, MZT2B, NAA38, NAA80, NAB2, NABP2, NAGA, NANOS3, NAP1L1, NAPA, NBEAL1, NBPF8, NCKAP1, NCOR2, NCR2, NDFIP1, NDRG1, NDRG2, NDRG3, NDUFAF3, NEMF, NEMP1, NEUROD2, NFATC1, NFATC2IP, NFE2L1, NFIA, NFIL3, NFKB2, NFKBIA, NFKBIZ, NHERF2, NINJ1, NIPA2, NKX6-2, NLRP1, NMB, NMNAT3, NOC2L, NOCT, NOX4, NPRL2, NPTX1, NPTXR, NQO1, NR4A1, NRBF2, NRDC, NRDE2, NREP, NRSN2, NSD2, NSD3, NSUN4, NT5C2, NT5DC2, NTMT1, NUB1, NUBP2, NUCKS1, NUP153, NUP85, NUTF2, NXN, NXT1, OCEL1, OCRL, ODAD1, ODAD3, ODC1, ODF2, OLFM2, OLFML3, OPA3, OR2V2, OR4C46, ORAI1, ORC2, OSBP, OSBP2, OSBPL11, OSBPL2, OST4, OTUD3, OTUD5, OTUD7B, OTULINL, P3H1, P4HA2, PABPN1, PAF1, PAFAH1B1, PAIP2B, PALLD, PAQR4, PARP11, PARP16, PBX3, PC, PCBP2, PCBP4, PCNP, PCNX1, PDAP1, PDE4DIP, PDE6D, PDE7A, PDE7B, PDE8A, PDF, PDGFRA, PDHB, PDLIM4, PDLIM7, PDPK1, PDXK, PDXP, PEMT, PFDN5, PFKM, PFN1, PGAP2, PGM2L1, PGP, PHF12, PHF13, PHF2, PHKG2, PHLDB1, PHLPP1, PHPT1, PHRF1, PHTF2, PI4KB, PIAS4, PIERCE2, PIGP, PIGQ, PIGU, PIGV, PIK3R3, PIM1, PIM3, PIN1, PIP5K1A, PISD, PITPNC1, PJA2, PKN2, PKNOX1, PLAG1, PLCD1, PLCG1, PLCL1, PLEC, PLEKHA1, PLEKHA3, PLEKHG2, PLEKHJ1, PLEKHO2, PLET1, PLK3, PLOD2, PLPPR2, PLSCR3, PMAIP1, PMEPA1, PMM1, PNMA1, PNPLA3, POC1A, POGZ, POLD4, POLM, POLR1A, POLR1G, POLR2I, POLR3K, POP7, POTEA, PPCDC, PPFIA3, PPFIBP1, PPM1B, PPM1K, PPP1R13L, PPP1R14B, PPP1R2, PPP1R3E, PPP2R5C, PPP2R5E, PPP3CA, PPP4R3A, PPP6R1, PPP6R3, PRAF2, PRELID3A, PRIMPOL, PRKAB2, PRKACA, PRKACB, PRKAG1, PRKAR2A, PRKCI, PRMT1, PRMT2IP, PROCR, PROSER3, PRPSAP1, PRR12, PRR14, PRRC2B, PRRT2, PRRX2, PSD3, PSMD14, PSMD8, PSPH, PTBP1, PTBP3, PTDSS2, PTK7, PTMA, PTP4A1, PTPN12, PTPRM, PUF60, PURA, PUS1, PUS10, PUSL1, PWWP3A, PXDN, QKI, RAB11B, RAB11FIP3, RAB1B, RAB22A, RAB26, RAB32, RAB3A, RAB40B, RAB40C, RAB6A, RAB8A, RABIF, RABL6, RACK1, RAD23B, RALB, RALBP1, RALGAPA2, RALY, RANBP9, RAP2B, RAPH1, RARA, RBBP7, RBM14-RBM4, RBM15B, RBM4B, RBPJ, RCL1, RCOR1, RCOR3, REEP3, REEP5, REEP6, RER1, REXO1, RFX2, RGL1, RHBDD1, RHEB, RHOT1, RIMOC1, RIPK1, RNF103, RNF126, RNF130, RNF19A, RNF213, RNF214, RNF215, RNF24, RNF41, RNF44, RNH1, RNLS, RNPS1, ROCK1, ROGDI, RPL13, RPL24, RPL35, RPL7, RPS16, RPTOR, RPUSD1, RRAGC, RRAS, RRBP1, RSF1, RSU1, RTN3, RTN4, RUMY2, RUMY4, RUSC1, RWDD1, RWDD2A, RWDD4, RYBP, S1PR1, SALL4, SAMD1, SAMD11, SAMD4B, SAP130, SARAF, SART1, SART3, SAXO5, SBF1, SBNO1, SCAF1, SCAF11, SCAF4, SCAF8, SCARB1, SCG2, SCRIB, SDC3, SDHAF1, SDHC, SDK1, SEC11C, SEC31A, SEC61A2, SEC61B, SEH1L, SELENOM, SEMA3C, SEMA4B, SEMA6C, SEMA6D, SEMA7A, SEPTIN10, SEPTIN2, SEPTIN9, SERP1, SERPINE2, SERPINH1, SERTAD1, SERTAD2, SERTAD3, SETD3, SF3A1, SF3B2, SFN, SGF29, SGIP1, SGPL1, SH3PXD2A, SHARPIN, SHF, SHOC2, SIK1, SIN3A, SIPA1, SIRT1, SIRT2, SIRT3, SIRT6, SIVA1, SIX2, SIX5, SKI, SKIDA1, SKIL, SLAIN2, SLBP, SLC16A1, SLC17A5, SLC1A4, SLC22A4, SLC25A10, SLC25A22, SLC25A32, SLC25A37, SLC25A39, SLC26A6, SLC27A1, SLC28A1, SLC2A4RG, SLC30A1, SLC35A3, SLC35E2B, SLC39A1, SLC39A10, SLC39A13, SLC44A1, SLC66A1, SLC7A6, SLC9A8, SLC9B1, SMAD2, SMAD3, SMAD6, SMAD7, SMCO1, SMCR8, SMG1, SMG6, SMG9, SMIM29, SMPD3, SMTN, SMURF2, SMYD3, SNAP23, SNCAIP, SNX3, SOCS2, SOCS3, SOS2, SOX12, SP1, SP3, SP4, SPAG7, SPARC, SPAST, SPATA20, SPATS2, SPECC1, SPECC1L, SPEN, SPG21, SPHK2, SPIN1, SPIN4, SPIRE1, SPMIP2, SPPL3, SPRY4, SPSB1, SPTAN1, SPTY2D1, SRCAP, SREBF1, SRF, SRP68, SRRM3, SSC4D, ST3GAL2, ST6GAL2, STAM2, STARD5, STARD7, STARD9, STAT2, STIL, STIM2, STING1, STK33, STK36, STK39, STK40, STMN3, STMND1, STN1, STRN, STT3B, STX3, SUGP2, SUPT16H, SUV39H1, SWSAP1, SYDE2, SYNE1, SYPL1, SYT7, SYTL2, SYTL3, SZRD1, TAB2, TACC1, TACC3, TADA2B, TAF10, TAF8, TAGLN, TANC2, TAOK2, TAPT1, TAX1BP3, TBC1D10B, TBC1D16, TBC1D22A, TBC1D5, TBCC, TBK1, TBL2, TBX3, TC2N, TCF3, TCFL5, TCP11L1, TDG, TDRKH, TEAD3, TEDC1, TEF, TEKT3, TENT4A, TENT5B, TET3, TEX44, TFAP4, TGFB1, TGFBR1, TGIF1, TGM2, THAP11, THAP12, THAP8, THRA, THRAP3, TIAL1, TICAM1, TIGAR, TIMM13, TLE2, TM2D2, TM9SF1, TMA7, TMBIM1, TMBIM6, TMCC2, TMED1, TMED2, TMEM11, TMEM127, TMEM129, TMEM18, TMEM200B, TMEM201, TMEM217, TMEM222, TMEM237, TMEM254, TMEM266, TMEM268, TMEM39B, TMEM50B, TMEM87B, TMEM91, TMTC4, TNFRSF12A, TNPO1, TNRC6A, TNS2, TNS3, TOB2, TOE1, TOM1L2, TONSL, TOP1, TOR1A, TOR2A, TP53BP1, TP53INP2, TPM1, TPM2, TPRN, TRAF2, TRAF7, TRAPPC3, TRAPPC6A, TRDMT1, TREH, TRIM13, TRIM28, TRIM3, TRIM41, TRIM45, TRIM47, TRIO, TRIOBP, TRIR, TROAP, TSC22D1, TSC22D2, TSKU, TSN, TSPAN12, TSPAN14, TSPAN17, TSTD2, TTC3, TTC31, TTL, TTLL12, TTLL4, TUBA1A, TUBB4B, TUBB6, TUFM, TXN2, TXNL1, U2AF2, UAP1, UAP1L1, UBAC1, UBAP2, UBASH3B, UBE2B, UBE2D2, UBE2G1, UBE2J2, UBE2K, UBE2S, UBE2Z, UBE3C, UBE4B, UBIAD1, UBL4A, UBN2, UBR5, UBTD2, UBTF, UGDH, ULK1, UPF2, UQCC5, UQCR10, UQCR11, UQCRC1, USF2, USP12, USP22, USP3, USP31, USP34, USP42, USP49, USP9X, USPL1, UVRAG, UVSSA, VAC14, VAPB, VASN, VCAN, VCL, VDAC1, VDAC2, VKORC1L1, VMAC, VOPP1, VPS26C, VPS28, VPS35L, VRK3, WARS1, WASHC4, WDR1, WDR82, WDR86, WDTC1, WEE1, XPO1, XPOT, YIF1B, YJU2, YPEL1, YPEL5, YRDC, YTHDF1, YWHAH, YY1, ZBED4, ZBTB14, ZBTB2, ZBTB20, ZBTB39, ZBTB42, ZBTB45, ZBTB46, ZBTB5, ZBTB8B, ZC3H11A, ZC3H6, ZCCHC24, ZDHHC17, ZDHHC24, ZDHHC4, ZDHHC5, ZDHHC7, ZDHHC8, ZFAND2A, ZFAND3, ZFHX3, ZFP36L2, ZFPM1, ZIM2, ZKSCAN5, ZMIZ1, ZMIZ2, ZMYM2, ZMYND19, ZNF148, ZNF157, ZNF219, ZNF230, ZNF251, ZNF264, ZNF276, ZNF33A, ZNF34, ZNF341, ZNF367, ZNF385A, ZNF395, ZNF414, ZNF423, ZNF436, ZNF438, ZNF444, ZNF469, ZNF48, ZNF517, ZNF521, ZNF555, ZNF564, ZNF592, ZNF621, ZNF623, ZNF641, ZNF653, ZNF668, ZNF672, ZNF688, ZNF69, ZNF697, ZNF703, ZNF704, ZNF713, ZNF740, ZNF768, ZNF77, ZNF775, ZNF778, ZNF787, ZNF8, ZNF839, ZNF846, ZNF92, ZNRD2, ZNRF2, ZRANB1, ZSCAN5A, ZSWIM5, ZSWIM6, ZYX

Column: media-1.xlsx-endometriosisFDR_0_05-gene_id
Caption: showing an increase and 182 showing a decrease by day 8 of EPC treatment (**Supplementary Table 1**)
Genes (1006): AADACL4, ABCA10, ABCB8, ABCC4, ABCC9, ABI2, ABI3BP, ABL1, ABL2, ABLIM2, ABTB2, ACER3, ACKR4, ACSL1, ACTBL2, ACTR3C, ADAMTS1, ADAMTS2, ADAMTS8, ADAMTS9, ADAMTSL2, ADAMTSL5, ADAP1, ADCY1, ADCY4, ADGRB2, ADISSP, ADM2, ADPRHL1, ADRA2C, AFAP1L2, AFF3, AGAP1, AGFG2, AGPAT3, AHRR, AK5, AKAP13, ALDH3B1, ALG2, ALOX15B, ALPL, ALS2, AMIGO2, AMPD3, ANKRD13A, ANKRD13B, ANXA13, APOD, APOE, APOO, ARHGAP18, ARHGAP20, ARHGAP29, ARHGAP44, ARHGEF19, ARHGEF2, ARHGEF26, ARL3, ARL4C, ARL8B, ARMCX1, ARNT, ARSB, ASAP1, ASAP2, ASL, ASPH, ASPHD2, ASRGL1, ASTN2, ATCAY, ATF3, ATG14, ATP11C, ATP1A1, ATP2B1, ATP2B4, ATP6V0E1, ATP6V1A, ATP8A2, ATP8B1, ATP9A, ATPSCKMT, ATXN2L, ATXN7L1, AUP1, AVPR1A, AXL, B3GNT2, B4GAT1, BAHCC1, BAIAP2L1, BAX, BBC3, BBX, BCAR1, BCAR3, BCL2L1, BCOR, BEX2, BICC1, BICDL1, BIRC3, BLCAP, BLTP3A, BMAL1, BMAL2, BMF, BMPER, BMPR2, BTG1, C11orf96, C1GALT1, C1GALT1C1L, C1orf198, C1orf21, C21orf91, C4A, C4B, C6orf120, C6orf132, CABIN1, CACNB2, CACNG6, CADM1, CALB2, CAMKK1, CAND1, CAPRIN2, CARD10, CARS1, CASKIN2, CASP1, CASP9, CBFB, CBLN2, CBX5, CCDC125, CCDC14, CCDC184, CCDC85A, CCDC85C, CCN1, CCND1, CD226, CD34, CDC42SE2, CDCP1, CDH24, CDHR3, CDK5RAP2, CDK7, CDK9, CDKN1C, CEBPG, CELF2, CELSR2, CEMIP2, CEP126, CEP15, CEP78, CERS6, CES1, CETN2, CFAP221, CFAP300, CFD, CHAC1, CHAF1B, CHCHD7, CHD9, CHDH, CHI3L2, CHODL, CHPT1, CHRDL1, CHRM2, CHST10, CHST11, CHST2, CHST7, CIDEC, CILP, CISD1, CLDND1, CLEC2D, CLIP1, CLMN, CMTM4, CNIH3, CNNM2, CNR1, CNST, CNTN5, COCH, COL12A1, COL13A1, COL28A1, COL4A6, COL5A1, COQ2, COXFA4, COXFA4L2, CPEB2, CPNE2, CREB3L1, CREB3L2, CREB5, CRIM1, CRISPLD2, CROT, CRPPA, CRYAB, CSF2RB, CSRNP1, CSRP2, CST3, CTNNAL1, CTSL, CTSO, CUX1, CYB5R1, CYRIB, DAB2, DACH1, DARS2, DBI, DENND2B, DENND6A, DERL1, DGKI, DHRS7, DIAPH1, DIO2, DIPK2A, DISC1, DISP1, DKK1, DLG3, DMAC2L, DNMT3B, DOCK5, DOCK6, DOP1B, DOT1L, DPF3, DPH3, DPYSL3, DTWD2, DUSP14, DUSP6, DYNC2LI1, DYNLT3, DYRK2, EBF4, ECPAS, EDA2R, EDN1, EEF1A2, EEIG1, EFEMP1, EGR1, EGR2, EGR3, EHD3, EIF2AK3, ELOVL1, EMC3, EMC7, EMILIN2, EML4, EML6, EMP3, ENC1, ENDOD1, ENOX2, ENPEP, ENPP1, EOGT, EPB41, EPG5, EPHA2, ERCC2, ERLIN2, ETHE1, ETS1, ETV4, ETV5, EVA1A, EVA1C, EXD3, EXT1, EXTL2, F2RL1, FADS1, FAH, FAM171A1, FAM171A2, FAM171B, FAM20C, FAM3C, FAM43A, FAM53B, FARP1, FAT1, FBXL17, FBXL3, FBXO22, FBXO32, FBXO34, FBXO44, FBXO8, FBXW11, FCHSD2, FECH, FERMT2, FEZ2, FGF5, FGFR1, FGL2, FHOD3, FIG4, FKBP1A, FKBP5, FLOT2, FLVCR2, FMN2, FMNL3, FOSB, FOSL1, FOXO1, FOXQ1, FRMD4A, FRMD6, FRY, FUCA1, FUT1, FYCO1, FYN, GAB1, GAB2, GAB3, GARNL3, GARS1, GAS1, GBP4, GCNT1, GDF15, GFPT2, GINM1, GLB1L2, GLI1, GLIPR1, GLUL, GNPTAB, GOT2, GPAT4, GPBAR1, GPD1L, GPER1, GPR161, GPR3, GPR63, GPRC5B, GPSM3, GRB7, GREB1, GRSF1, GSAP, GSDMB, GSR, GSTK1, GTPBP2, HAND2, HDAC4, HDAC7, HDAC9, HDGFL3, HEBP1, HES1, HGSNAT, HID1, HIPK3, HIVEP1, HK2, HMCN1, HMGA1, HMGA2, HRK, HS1BP3, HS6ST1, HSBP1L1, HSD11B1, HSD17B7, HTR1D, HYCC1, ICAM1, ID4, IDS, IER3, IER5, IER5L, IGF1, IGFBP1, IGFBP2, IL13RA1, IL15, IL1R1, IL24, IL27RA, IL32, IL34, IL4R, IL6, IMPA2, INPP5A, INPP5J, INSR, INSRR, IQCK, IRF2BPL, IRS2, ISCA1, ISM1, ISYNA1, ITGA2, ITGA3, ITGA7, ITPK1, ITPKC, ITPRID2, JADE3, JAGN1, JAKMIP3, KAZN, KCNA3, KCNC4, KCNJ8, KCNK6, KCNS2, KCTD12, KCTD2, KCTD21, KCTD7, KDR, KIRREL3, KISS1, KLF15, KLHDC4, KLHL13, KLHL25, KLHL36, KLHL5, KRCC1, KRT15, KRT18, KRT19, KRT8, KRTAP1-5, LAMB1, LAMP2, LAMTOR3, LANCL1, LARGE1, LDLR, LDLRAP1, LEFTY2, LEPR, LGR4, LHFPL6, LIF, LIPA, LMBR1, LMLN, LMO3, LNPK, LNX2, LOC728743, LONRF1, LONRF3, LOXL2, LOXL3, LOXL4, LPAR1, LRATD2, LRFN4, LRPAP1, LRRC61, LRRC73, LRRC8A, LRRC8C, LSS, LTA4H, LTBP2, LTN1, LUM, LYPD1, LYRM2, MADD, MAFF, MAMLD1, MAN1A2, MAOB, MAP2K3, MAP3K4, MAP3K7CL, MAPK10, MAPK7, MAPK8, MAPRE3, MARCHF4, MARS1, MB21D2, MBNL2, MBNL3, MBOAT1, MCC, MCM3, MCM5, MCM7, MCOLN1, MCUR1, MED11, MED13L, MED15, MEDAG, MEIS1, MELTF, MEOX1, MERTK, METRN, MFGE8, MFSD2A, MGAT5, MICAL1, MIPEP, MLLT6, MMP1, MMP10, MMP12, MMP19, MMP3, MMRN1, MOB3B, MORF4L2, MRPL49, MSANTD3, MSI2, MTHFD2, MTMR1, MTR, MXRA5, MXRA7, MYCN, MYEF2, MYLK3, MYO10, MYO16, MYO18A, MYO1B, MYOCD, NAA50, NAALAD2, NAP1L5, NBPF9, NCKAP5, NCOR2, NDFIP2, NDP, NEK6, NEK7, NEO1, NEU3, NF1, NF2, NFAT5, NFE2L1, NFIC, NFIL3, NFKB1, NFKBIE, NHERF2, NHS, NID1, NIPAL2, NIPAL4, NKAIN1, NKD1, NMT2, NPR1, NPR2, NREP, NSD2, NT5C2, NT5DC1, NTM, NTRK1, NUAK1, NUDT16, NUDT9, NXPE3, OAT, OCIAD2, ODAD2, OLFML2B, OMD, ORC2, OSBPL10, OSBPL5, OSR2, OSTM1, OTUD3, P2RY1, P2RY14, P4HA3, PAFAH1B3, PAG1, PAK1, PAPLN, PAQR7, PARM1, PATJ, PC, PCBP1, PCBP3, PCED1B, PCK2, PCNX2, PCNX4, PCYOX1, PCYT1A, PDCD1LG2, PDCD4, PDE8A, PDGFC, PDP1, PELI1, PEMT, PER1, PFKFB3, PFN2, PHACTR2, PHGDH, PHTF2, PI4K2A, PIGH, PIK3CD, PIK3R1, PIP4K2C, PISD, PITPNA, PITPNM1, PKD1L1, PKNOX1, PLCG1, PLCL1, PLCXD2, PLEK2, PLK2, PLK3, PLPP3, PLXNA2, PLXNA4, PMAIP1, POMT2, POPDC1, POU2F2, PPFIBP2, PPIL6, PPM1H, PPM1K, PPP1CB, PPP1R11, PPP1R13B, PPP1R9B, PRAG1, PRDM4, PRDX2, PREP, PRICKLE2, PRIM2, PRIMA1, PRKAB2, PRL, PROK1, PRR5L, PRRT1, PRSS3, PSAT1, PSD, PSG1, PSG3, PSG6, PSIP1, PSTPIP2, PTCHD4, PTPN11, PTPN18, PTPN5, PTPRK, PWWP3B, PXN, PXYLP1, PYGL, PYROXD2, RAB3B, RADIL, RAI1, RAI2, RALGDS, RAMP1, RAMP3, RAP1B, RAP2A, RAPGEF1, RAPGEF3, RAPGEFL1, RARRES2, RASD1, RASGRF1, RASGRF2, RASL10B, RASSF5, RCAN2, REPIN1, RETREG1, RFLNB, RGL1, RGMB, RGS3, RGS5, RHOBTB3, RHOQ, RHOU, RHPN2, RIC1, RINL, RIOK1, RMDN2, RNASEL, RNF13, RNF152, RNF166, RNMT, ROBO3, ROCK2, ROR2, RORB, RP2, RPS6KA6, RRAD, RTKN2, RUMY1, RUNX1, RUNX2, RYR2, SACK1G, SACS, SAFB2, SALL2, SAMD10, SAMD11, SAMD12, SAT1, SAXO6, SBDS, SCAMP2, SCARA5, SCG5, SDK1, SEC62, SECTM1, SELENOK, SELENOS, SEMA4F, SEPTIN11, SEPTIN8, SERINC1, SERINC3, SERTAD4, SERTM2, SFR1, SFRP4, SGCB, SGIP1, SH2B3, SH2D2A, SH3BP5, SH3D19, SH3RF1, SHB, SHISAL1, SHMT2, SHROOM3, SIDT2, SIGLEC15, SIGMAR1, SIPA1L3, SIX2, SIX4, SLC10A3, SLC10A6, SLC14A1, SLC16A1, SLC20A2, SLC25A37, SLC2A8, SLC30A1, SLC35F2, SLC35F3, SLC35F5, SLC37A3, SLC43A2, SLC44A2, SLC45A3, SLC4A2, SLC66A3, SLC6A9, SLC7A5, SLC7A8, SLC9A7, SLCO2A1, SLCO4A1, SLFN12, SMAD1, SMAD3, SMARCC1, SMIM12, SMIM3, SMURF2, SNAI2, SNCA, SNX21, SNX25, SNX8, SOAT1, SP5, SPARCL1, SPRED1, SPRED2, SPRED3, SPRING1, SPRY2, SPRY4, SPTBN1, SPTSSA, SRBD1, SREBF1, SRGAP2, SRI, SSH1, ST3GAL1, STAR, STARD10, STAT3, STAT5B, STAT6, STK24, STON1, STX1B, STX6, STXBP5, SULF1, SYT16, SYTL4, SYTL5, TANC1, TBC1D14, TBC1D2, TBC1D23, TBL1X, TBL1XR1, TBX2, TCEAL1, TCEAL3, TCEAL4, TCF3, TCF4, TCF7L1, TCTA, TCTN1, TCTN3, TEAD4, TENM4, TENT5A, TESK1, TET3, TEX2, TEX29, TFPI, THAP8, THSD7A, TIFA, TIMP3, TIPE1, TLE2, TLE5, TLE6, TMED10, TMED8, TMEM120A, TMEM14A, TMEM150A, TMEM158, TMEM164, TMEM167A, TMEM175, TMEM198, TMEM25, TMEM268, TMEM37, TMEM43, TMEM45A, TMEM87A, TMPO, TMT1A, TMTC4, TMUB2, TMX1, TNFRSF12A, TNFRSF1B, TNFSF18, TNFSF4, TNKS2, TOMM34, TPBG, TPST1, TRIM35, TRIM59, TRIM67, TRPC4, TSC22D3, TSEN15, TSEN2, TSKU, TSPAN31, TTBK2, TTC17, TTC33, TTLL12, TTPAL, TUBA3E, TUT7, TXN, TYMP, UBXN8, ULK4, UNC119, UNC5B, USP10, USP15, USP25, USP32, USP33, USP47, USP53, UVRAG, VAMP4, VASH2, VCF2, VDR, VGLL3, VSTM4, WARS1, WASHC3, WEE1, WHRN, WNK4, WNT4, WT1, WWC2, WWP1, XYLT1, YARS1, YOD1, YPEL5, ZBTB16, ZBTB46, ZDHHC1, ZDHHC16, ZEB1, ZFP36L2, ZFP91, ZFP92, ZHX1, ZHX3, ZMAT3, ZMYM3, ZNF185, ZNF215, ZNF217, ZNF281, ZNF365, ZNF436, ZNF438, ZNF469, ZNF710, ZNF763, ZNF775, ZNF792, ZNF843, ZPLD1, ZSCAN30, ZSWIM4, ZZZ3
